Paper: PMC3681899
Source: Rummagene, which extracts columns of genes from supplementary tables. Genes are given as human symbols even where the study used another organism, and not in the table's order.

Column: NIHMS445343-supplement-2.xlsx-Supplementary_Table_8-Gene_Name
Caption: specificity of each discovered relationship (Online Methods), to identify significant interactions (Z-score > 2.0, **Supplementary Table 8**)
Genes (175): CREBBP, FGF3, RAC2, CTBP1, FZD7, FGF19, FGF13, PIK3R3, FGF11, BAD, FOS, MYC, NRAS, JAK1, FZD6, FGF10, GLI1, IGF1, MET, CDKN1B, FGF21, GLI2, RXRG, WNT5B, FADD, PRKCG, HDAC1, PTK2, CDKN2A, TCF7L1, AKT1, CASP8, MAP2K2, CASP9, RELA, STAT3, IL6, XIAP, APC, MAP2K1, IKBKG, RAF1, STK4, SMAD2, BAX, CBLB, PRKCB, FOXO1, DVL2, TRAF3, FZD1, PDGFRB, TGFA, DVL3, VEGFA, CRK, MAPK8, AKT2, BIRC3, PIK3R5, KRAS, TGFB2, FGF18, CDKN2B, RBX1, MAPK10, IKBKB, TGFBR1, MDM2, NFKBIA, CASP3, CSF3R, MAPK9, PIK3R1, EP300, CDK2, FGFR3, NFKB1, CHUK, BID, FGF4, AXIN2, LEF1, FZD9, CTNNB1, BRAF, EGF, TGFBR2, FGFR1, WNT2B, CCNE1, MTOR, PPARD, EGFR, GRB2, GSK3B, BMP4, FZD5, AKT3, MECOM, MMP1, RXRA, FGF7, ABL1, HHIP, STAT1, FGF14, MAX, WNT8B, STAT5A, NFKB2, HIF1A, FGF2, TCF7L2, APC2, CBL, CCNE2, PDGFRA, FZD4, RHOA, CTBP2, TGFB1, PIAS1, FGFR2, FZD8, PIAS2, RAC1, VEGFC, CYCS, SOS1, PDGFB, STAT5B, SMAD3, WNT11, JUN, HRAS, FGF9, CXCL8, CDC42, CDK6, BCL2L1, FGF6, TGFB3, CRKL, BCL2, CSF2RA, CDKN1A, FGF23, STK36, MMP2, WNT10B, WNT16, ERBB2, VEGFD, GLI3, TCF7, VEGFB, ARAF, CBLC, CDK4, FGF12, PGF, FAS, DVL1, MAPK3, SMO, WNT6, WNT5A, TP53, FZD2, PIK3R2, SMAD4, FGF1, BMP2, MAPK1

Column: NIHMS445343-supplement-3.xlsx-Supplementary_Table_12-Gene_Name
Caption: up-regulated in more than 25% of the 22 tumor types considered in our analysis (**Supplementary Table 12**)
Genes (665): NDST2, PAPSS1, PMM2, OCRL, KMT5A, BLVRA, SLC25A6, TPH1, SLC8A1, PDE3A, SLC29A1, SLC4A2, MSMO1, SLC29A2, ENO3, DUOX2, G6PC2, HDC, CHST2, SRD5A2, DGKD, SLC8A2, SLC27A4, HK1, PLCB4, SLC10A1, MDH1, PYGL, LTC4S, HMGCLL1, CHST6, ETNK1, PTGS1, UGT2B28, UGT2B4, SLC4A5, GALNT8, RDH11, DNMT3A, SLC38A4, HS3ST3A1, PANK1, SLC4A10, SLC12A2, DOT1L, ADH1A, GALNT15, PLA2G5, SLC43A2, KYAT1, SLC2A4, ABCC3, GLUD1, ADH7, PLA2G2A, SLC5A3, DPYSL3, SLCO1B3, GLRX2, GALK1, ABCB11, ALDOA, SETDB1, DGKH, PLCB3, GLRX, MAN1A1, CHST11, ADCY4, BHMT2, XYLT2, HAS1, SLC19A2, SLC7A2, AOC3, GLS, NOS3, AKR1A1, AKR7A2, PLCH1, LIPF, PI4KA, NMNAT3, CA3, PLA2G2E, INPPL1, PANK3, PNLIP, SULT1A1, GCNT4, MAN2A1, TXNRD3, CA2, SLC22A3, CPT1C, SLC6A11, GOT2, PLOD2, NT5C2, CHKA, UCK2, SLC4A4, AHCYL2, SLCO3A1, ATP2B1, PRDX2, IP6K1, SAT2, SLC22A2, MDH1B, SLC24A4, HSD17B4, SLC1A4, HSD17B10, FBP2, CSAD, SLC16A8, PDE5A, CHIT1, SLC2A5, GALNT3, SLC18A1, SETDB2, SLC14A1, GCNT3, FBP1, IP6K3, PLCE1, IDI2, GLUL, SLC17A6, SLC5A10, NAGK, ALDOC, PFKFB1, NEU2, B3GNT3, GFPT1, PDE4B, DUOX1, INPP5B, PFKL, SLC9A8, TK2, GPX2, ACSS2, GLUD2, AGPAT2, CYP1B1, ADCY7, SLC3A2, ITPKC, NPR1, PKLR, ALOX15, CA9, SYNJ2, CLC, SLC14A2, MOXD1, ACAD9, ALPP, GCAT, CHST4, SLC2A10, PRPS1L1, CKM, SLC25A13, MTHFD1L, PDE7A, NDST3, GNPDA1, SLC26A8, PRPS2, HMOX1, GMPR2, HS3ST6, SLC25A4, HAO1, PDE3B, GALNT6, MGAM, LIPC, SLC20A2, PDE1C, ETNPPL, COMTD1, AGPAT3, SLC23A1, HMOX2, PANK2, PGK2, ALDH1A1, PTGR3, SLCO2B1, SLCO1B1, HEXB, CHST1, PRPS1, GPX1, PLCB2, SLC24A1, PTGES, PLOD1, HMGCL, SLC26A2, HAS2, CA13, OXCT1, TAT, AK2, DGKE, SLC20A1, SLC24A2, AMPD3, GUCY2D, NOS2, PDE1B, ALDH9A1, CYP2A13, GUCY2F, SAT1, SLC38A5, COMT, ADCY10, RDH16, NDST1, ACO1, B4GALT1, GCNT1, NDST4, SLC1A6, PLCH2, NME6, MGAT4A, TMEM54, SLC2A9, PI4K2A, SLC1A5, SLC26A9, ACSL3, SLC25A12, PDE8A, ENO1, GAD2, PDE1A, PGAM2, SLC6A2, NEU4, SLC17A7, GALNT13, IMPA2, CA5B, SLC22A5, HK3, SLC38A2, PLA2G2D, UPP1, ST3GAL1, SLC38A1, SLCO2A1, PAPSS2, SLC27A1, PLCD4, EHMT2, LGALS13, CEPT1, AK1, SLC26A1, PIP4K2B, CHSY3, AICDA, INPP4B, UEVLD, GAD1, DGKB, SLC28A1, AHCYL1, SLC12A4, ACADM, SLC28A3, CYP4F3, ADCY3, SLC16A10, SLC17A4, PLCZ1, RDH12, RHAG, PRDX3, SLC27A5, SLCO4A1, SULT2B1, SLC7A3, PLA2G4A, MGST2, GALNT14, CHST7, PIK3C2A, HK2, GMPPA, B3GNT4, PTGDS, SLC26A11, ACSL1, PIP5K1B, ITPKB, CYP1A1, RDH14, ALDH18A1, FOLR1, DGKI, HADH, SLC6A14, ABCC4, PFKFB4, AMPD2, LDHA, PLCB1, SLC2A12, ADCY9, GK3, SLC9A7, CA4, NME3, PDE11A, LDHAL6A, IDI1, ENTPD3, ADCY5, ADSS2, CHPT1, ATP10A, ALDH5A1, ALOX15B, AGXT2, NMNAT2, GUCY2C, AHCY, PLOD3, SLC17A1, SDR16C5, SLC25A5, PIP4K2A, PGAM1, SLC19A3, CSGALNACT2, CPT1A, ALPI, B3GNT7, SLC27A2, SYNJ1, IMPA1, ST3GAL2, ST6GALNAC3, SULT1E1, SLC9A1, PKM, ACAD11, PDE10A, B3GNT8, SLCO1C1, HS6ST3, PCYT1A, ALAS1, SLC35D2, SLC12A5, DPYSL2, SLC4A9, SLC28A2, CHKB, PDE4A, ACY3, SLC8A3, MAN1A2, ST6GALNAC5, ECH1, SLC34A1, IMPDH2, AACS, SLC9A2, BHMT, SLC35B4, DGKQ, MOGAT1, SUV39H1, GALK2, SLC23A2, SETD7, ADCY8, PFKFB2, BLVRB, ALDOB, SLC25A18, GAPDH, IMPDH1, B4GALT3, CDA, ACSL5, HAGHL, PGM1, NT5C, ABCC5, SLC1A1, PIK3C3, ITPKA, SLC2A8, ENPP3, GALNT9, HS6ST1, HS3ST5, MAN2A2, GAPDHS, AGPAT1, PDE7B, PLCG1, SLC6A12, GFPT2, CA14, B3GAT2, PDE4D, CA1, SLC25A2, SULT1A2, SLC25A15, GALNT11, HS3ST1, SLC2A3, GCK, CHST3, SLC4A3, CKB, PLCD1, GK2, SLC2A2, EXTL2, RDH8, ST6GALNAC6, UPP2, SLC34A2, CA12, ADH4, NME7, PLCXD2, SLC26A7, NSDHL, GALNT2, RDH13, SLC4A8, GMPR, ADHFE1, SLC25A22, GALNT4, MGAT4B, GALNT12, CYP1A2, ECHS1, SLC22A1, LDHB, PDE8B, PIP4K2C, SLC9A5, PDE6C, ENTPD6, CRAT, ATP2B2, SLC1A3, PRDX1, B3GNT2, MTHFD2, SLC24A3, CYP4F2, DGAT1, SLC1A2, PFKFB3, ENO2, AKR1B1, ALPL, ADH1C, SLC16A1, ATP2B4, PANK4, GPT, LGSN, ALDH3A1, SLC12A1, TKT, GALNT7, ADH5, PLPP1, UCP3, SLC16A3, DDC, ALPG, PLA2G1B, TK1, SLC5A5, DGKA, CA5A, KMT2C, SLC35A3, CROT, ACYP1, RWDD2A, MGST3, AK7, ACYP2, ATP8A1, HS6ST2, ME3, UAP1, EHMT1, SLC25A14, GALNT10, ADSS1, SLC17A8, CYP2A6, SEPHS2, CHST5, SLC17A3, B3GAT1, SI, PDE9A, ASPA, ALDH1B1, AUH, SUV39H2, DGKG, ALDH3B1, SLC7A1, RDH5, SLCO1A2, G6PC3, INPP5J, PTGS2, SLC26A3, SLC25A27, MAN1C1, GALNT1, ALDH3B2, HSD17B1, UGT2B17, ADCY6, NPR2, PFKM, INPP5E, PNLIPRP2, B4GALT2, PGM2, ALDH1A3, SLC17A2, PIP5K1C, HKDC1, EXTL3, B3GAT3, SLC6A1, SLC27A3, UAP1L1, ACSL4, PYGB, SLC5A1, FOLR3, SLC1A7, INPP4A, DGAT2, SLC6A3, PIK3C2G, ACADS, ENPP1, SEPHS1, MAOA, ALDH7A1, MAOB, CHST14, ADH1B, CYP4F12, AGPAT4, PDE4C, PLCG2, PLA2G12A, PFKP, PLA2G2F, ENTPD1, XYLT1, UCP1, SULT2A1, ALDH3A2, HS3ST4, CYP2C9, PLPP2, DNMT3B, RDH10, ENPP2, GK, SLC12A7, IREB2, AMPD1, ST3GAL4, SLC9A3, PYGM, CA7, ETNK2, ATP2B3, PIP5K1A, CYP2C19, ACAD10, ACAD8, ADH6, SLC12A6, ALDH2, TPH2, ACADSB, SLC18A2, SLC26A4, NT5C1B, GPAT4, OXCT2, ALDH1A2, SLC16A7, SLC38A3, PDE2A, ENTPD5, ALDH4A1, INPP5D, HS3ST3B1, PI4KB, CHPF2, AOC2, BPGM, HAS3, AGPAT5, ME2, ENTPD2, PIK3C2B, PGK1, GLS2, HSD17B8, PLPP3, EHHADH, AK5, SLC2A6, PIKFYVE, ALAS2, SLC10A2, GPX4, HEXA, CHIA, SLC5A9, IP6K2, B4GALT5, SLC5A12, SRD5A1, DGKZ, HS3ST2, GALNT5, MANSC1, DBH, PLCL1, LIPG, DNMT1, UCP2, HAGH, GPT2, PLA2G10, PNLIPRP1, PLCD3
